Paper: PMC11431942
Source: Rummagene, which extracts columns of genes from supplementary tables. Genes are given as human symbols even where the study used another organism, and not in the table's order.

Column: jcdd-11-00290.nxml-Table_1-Gene
Genes (23): ACTC1 ACTN2 ALPK3 CASQ2 CAV3 CSRP3 FHL1 FLNC JPH2 MYBPC3 MYH6 MYH7 MYL2 MYL3 MYOZ2 PLN TCAP TNNI3 TNNT2 TPM1 TRIM63 TTN VCL
